Source: Rummagene, which extracts columns of genes from supplementary tables. Genes are given as human symbols even where the study used another organism, and not in the table's order.

Genes (84): NEK6, VSIR, SOX15, NOB1, KRT14, FAM110C, ALKBH5, LSM1, METTL8, NUDT19, ANKFY1, GTF3C2, PTGES, GSR, ZBTB7B, PARP10, ADI1, RFX2, JADE3, MCL1, MEX3C, TRMT10C, RPRD2, CHD9, KCNAB2, MAST3, HR, UGDH, TAPBPL, MOB1A, ABHD4, PLEKHG4B, KRT16, BCAT2, C5orf15, NDST1, KRT17, TBCCD1, KDM4D, CBX2, TPMT, WBP1L, USP15, TRIM16, SCAMP4, CHTF8, KRT80, ZNF580, DUSP7, NOTCH3, FSTL3, CELSR2, UBTD2, IGFBP6, DR1, SERTAD2, ASH2L, SLC45A3, PSEN2, BCL9, POLR3B, CANX, DNAJB2, FRMD8, AHNAK2, KRT5, CCND1, LDLRAP1, ZFYVE9, CARD19, EHD1, TXNRD1, SPATA2, ALDH3B1, ATG4D, RNF44, AREL1, REEP4, ZNF740, KIAA0040, TAB2, SDHD, OAS2, ERGIC1
Column: 41467_2025_56645_MOESM6_ESM.xlsx-Fig_6B-84_target_genes

Genes (12): NOTCH3, ZBTB7B, UGDH, ATG4D, MOB1A, CCND1, KCNAB2, KRT80, TXNRD1, MAST3, CELSR2, ALKBH5
Column: 41467_2025_56645_MOESM6_ESM.xlsx-Fig_6F-Unnamed_0; 41467_2025_56645_MOESM6_ESM.xlsx-Supplementary_Figure_6A-Unnamed_0; 41467_2025_56645_MOESM6_ESM.xlsx-Supplementary_Figure_8-NCM460_cells_Supplementary_Figure_8A; 41467_2025_56645_MOESM6_ESM.xlsx-Supplementary_Figure_8-FHC_cells_Supplementary_Figure_8B

Genes (5): TXNRD1, KRT80, CELSR2, ZBTB7B, CCND1
Column: 41467_2025_56645_MOESM6_ESM.xlsx-Fig_7G-Unnamed_0

Paper: PMC11788435
